Source: Rummagene, which extracts columns of genes from supplementary tables. Genes are given as human symbols even where the study used another organism, and not in the table's order.

Genes (5): GRIN2C, GRIN2A, FGA, PTGS2, GRIN2D
Column: nihms-2100776.nxml-TABLE_1-Drug

Genes (27): CHRNB3, ADRA2B, CNR2, ADRA2C, GABRA3, CHRNA3, GABRA2, CHRNB4, CHRNE, CHRNA9, CHRND, CHRNB1, CHRNA6, CNR1, CHRNB2, GABRA1, CNRIP1, CHRNA1, GABRA5, CHRNA2, GABRA4, CHRNA4, CHRNA10, ADRA2A, CHRNA5, CHRNA7, CHRNG
Column: NIHMS2100776-supplement-Supplementary_Material.docx-1-Gene

Genes (25): GLRA1, GRIN1, GABRG1, GRIN3B, GABRP, GABRR1, GABRA6, GRIN2C, GRIN2D, GLRA2, GABRG2, GABRG3, GABRQ, GRIN3A, GLRB, GRIN2A, GABRR3, GRIN2B, GABRB2, GABRB1, GABRR2, GLRA3, GABRD, GABRB3, GABRE
Column: NIHMS2100776-supplement-Supplementary_Material.docx-1-Gene_1

Genes (25): HTR1E, OPRD1, TLR4, HTR2A, HTR6, HTR3A, OGFR, HTR3D, OPRK1, HTR7, OPRL1, OPRM1, HTR2C, HTR3C, HTR1F, HTR1A, HTR3B, PTGS2, HTR2B, HTR4, HTR1D, HTR1B, HTR5A, HTR3E, PTGS1
Column: NIHMS2100776-supplement-Supplementary_Material.docx-1-Gene_2

Paper: PMC12407147
